Paper: PMC5989595
Gene lists read by software from the paper's tables and supplementary files (Rummagene). Names were converted to human gene symbols, whatever the organism studied; row order is not kept.

Column: mmc2.xlsx-Sheet1-Top_2000_genes_upregulated_between_NRPC_and_NPC
Caption: the most over-represented cellular processes during NPC commitment from NRPC (Figures 2A and 1E; **Table S2**)  Table S2. Top 2,000 Genes Upregulated between NRPCs and NPCs
Genes (176): LAYN, ADAMTSL2, PPP3CA, PEA15, SPOCD1, PNKD, RBMS3, PCDH17, TPST1, NID2, YPEL5, AFF3, KCNIP1, NOX4, XRN1, FUT8, MRPS33, NECAP2, TCEAL3, THBS4, ARRDC3, PPM1M, BDKRB1, TLR4, DOCK7, SH3KBP1, LRRC32, ISG20, CCL7, CORO6, TRIOBP, BACE2, FOXS1, RAB40B, IFI35, DIO2, DACT1, NIBAN1, TXNDC15, NEDD9, SNTB2, RIN1, SHC1, ASAP3, CREBRF, CLDN11, DAZAP2, KLHL24, OMD, SLC6A16, CIB1, HEXA, FBXO6, CHURC1, PI15, EFNB1, KCNT2, RTL8C, PLXNB2, TSPO, DUSP18, DBNL, TXNDC5, FLYWCH1, WDR82, EPB41L3, ATRN, REEP3, FNDC3A, SGCE, CREB3L2, CRTAP, GNS, CAP2, BAD, PAPSS2, NUCB2, WNK4, KLF12, SLC39A6, TMEM43, LMCD1, KCTD18, CFH, CRAT, SSR1, OSTC, CNN3, MVB12B, ADCYAP1, COLGALT1, CD59, RAB29, NYNRIN, PLD1, ZNF629, NET1, ETV6, TBL2, PLAUR, TMEM200A, ITGB1, SP110, GUCY1A1, TFAP2A, WNT5B, TRIM4, SERPINB2, HOXB4, SSR2, TERF2IP, DCAF10, DDIT4L, CACNA1C, ZC2HC1A, ZNFX1, SMPDL3A, NUMA1, AKT1, P4HA1, TLL1, FGL1, ANAPC13, SERINC1, RRAGB, ELF2, DCBLD2, MAP1LC3A, NDST2, ZBTB22, SPSB1, PHLDB2, ADD3, PLAGL1, SLC9D1, SPRY2, EVI5, CALD1, FOXP1, CCL8, CIRSR, AHNAK, TRAM1, CPD, PTN, SPON1, IER5, CSAD, CDKN2B, TEX2, TMEM175, ANXA2, RGS18, PLCE1, FAM89B, C3, DCTN3, PDZRN3, GBE1, PROS1, ASAP1, SLC35E1, ADAM9, GHR, SCML1, ARHGAP28, BORCS7, CCDC32, MKRN2, KLF6, WIPF1, UACA, TNFRSF19, PTHLH, SELENOM, ZMYM6

Column: mmc2.xlsx-Sheet1-Unnamed_1
Caption: the most over-represented cellular processes during NPC commitment from NRPC (Figures 2A and 1E; **Table S2**)  Table S2. Top 2,000 Genes Upregulated between NRPCs and NPCs
Genes (184): OPRL1, ANTXR1, COL4A5, PAM, SERINC3, CBLN3, LMNA, SNAP25, SLC2A10, SORBS2, SP100, ADAM12, SDSL, DYNC1I2, PCDH9, RHOB, ROBO1, IL18R1, CDKN2A, MICOS13, JAM3, MTMR11, IRF1, WWTR1, SGCB, SPRY1, ERRFI1, COL8A2, TTLL3, IDNK, RAB27A, CYB5R3, ATG4A, NTNG1, SEC31A, KDELR2, PPFIBP1, ANGPTL4, GBA1, GNPDA2, DEPP1, TCEAL9, PIK3R1, STAMBPL1, MAFF, EGFLAM, PRNP, IGDCC4, CMPK1, CCDC32, PRKAR1A, RNF216, DNM3, SDCCAG8, DHRS3, CILP, THSD4, ANPEP, TWSG1, ELF4, PTPRE, RABGAP1, WSB1, RCOR3, L3HYPDH, NUDT18, BPNT2, PDE4DIP, PTHLH, AKAP11, GALNT5, MACROH2A1, IQCK, MYH9, FCGRT, BMP5, GOLIM4, OSBPL7, CNTN3, ZNF410, IFITM3, ITPRID2, MARCKS, ZFP36, IL32, INSIG2, FMO4, GSTM3, PALM, CCN2, BIVM, ITPKB, PITX1, GLRB, CALHM5, VGLL4, INPP4B, IDUA, TPM2, SMAD3, ERCC5, ADAMTSL3, LRRC4C, S1PR3, PTGER2, FAM91A1, SLC20A2, IL6ST, FAXDC2, CLIP4, MXD4, SCARA3, EFNA1, ACKR3, ZEB2, TANC1, CDK14, RAC2, RNH1, SMAD6, SQOR, CD70, NBPF3, DUSP6, ARNT2, CHSY3, ZIC4, LAMP2, DDX60L, TP53I3, IFITM2, PKN1, LHFPL6, CLMP, DSE, S100A13, TCEAL1, SPTY2D1, ZFHX4, TMED3, MMP23B, ARHGEF6, TECPR1, FZD1, CAST, FHL2, ARL4C, TEX264, VIM, JAK1, RGS10, C1orf198, LTBP3, MAP3K8, HYCC1, SERTAD1, RUFY3, PYROXD2, ZHX1, ANKH, CDK19, DCBLD2, CACNA1C, PRICKLE2, VAMP2, TRIM5, TACC1, TMEM130, SAMD9L, IFITM1, HEG1, LDLRAD4, JOSD2, SYCE1L, YIPF5, CEBPB, C5, RAB31, ACSF2, ZNF148, SPHK1, AGTR1, ID3, IGFBP3

Column: mmc2.xlsx-Sheet1-Unnamed_2
Caption: the most over-represented cellular processes during NPC commitment from NRPC (Figures 2A and 1E; **Table S2**)  Table S2. Top 2,000 Genes Upregulated between NRPCs and NPCs
Genes (174): NABP1, EVA1B, PSMB9, LAMP2, TFPI, SCMH1, PGF, CBFB, ST8SIA4, ENPP2, IER3IP1, SMAD9, AKT1, ZNF226, COMT, FBRS, SMARCD3, PRAC1, SASH1, LIPG, GDF10, ADA, LOXL1, PRRX2, CANT1, TMEM59L, HOXA3, NBPF14, DLK1, PLPP3, ZFP64, ABCA1, DNAJC4, MFAP2, HOXA4, CAPNS1, VASH1, TRIM8, IGFBP4, PRDM1, MYL5, ANXA1, RARB, NAB1, STON1, NFKBIZ, CAMK2D, TCF4, GBA1, GPR137B, ACVR1, HGF, ZNF521, MMP28, NPHP3, ITGB1, LEPROT, TRAM2, HLA-B, PPP1R18, LIX1L, SP110, CALU, GSTM2, CD99L2, NID1, NPAS2, IFNGR2, MYLK, TGFB1I1, RAB22A, CCDC80, WASHC3, PRKAA1, GUCY1A1, BICC1, TNFAIP3, RNF144A, CNRIP1, PARVA, IGFBP3, RAB3IL1, TBC1D9B, NFIA, MAP3K20, PLAU, CAVIN2, FAM174A, ST3GAL5, BTN3A2, SENP7, SCARB2, KIF26B, CNPY4, CRYL1, RDH10, FAM110D, RHOBTB1, MCTP2, TMX3, ENC1, MBTPS1, LHX8, TPM1, PEG10, OSBPL5, FHIP2A, RNF24, ANXA10, NDUFA10, BICD2, PRNP, STARD13, BBOF1, VEGFB, CACNB3, LEPR, NIBAN1, MXD3, ECM2, RHOC, PTGIS, LGI1, KLF6, SH3PXD2A, AGTR1, ALPK1, MAGED1, BMPR2, BBS2, GALNT15, PTGFRN, PTPRO, NEXN, DENND6B, CNTNAP1, MXRA7, ABCA8, CRTC3, PICALM, ZSWIM8, BIVM, SOX9, RBMS3, SLC25A12, SIL1, XXYLT1, OLFML2A, IL11RA, MACROH2A1, CCNG2, COL24A1, UGCG, DIPK1A, NR2F2, FMO3, FBLN1, MED31, PAMR1, ALDH1A3, NEURL3, HBP1, FAM149B1, CLIP3, RECK, SEMA3C, BHLHE40, SCARA3, TMEM8B, PTGR3, SCD5, LTBP1, ITGA11, STX5

Column: mmc2.xlsx-Sheet1-Unnamed_3
Caption: the most over-represented cellular processes during NPC commitment from NRPC (Figures 2A and 1E; **Table S2**)  Table S2. Top 2,000 Genes Upregulated between NRPCs and NPCs
Genes (175): CLIP1, STXBP5, MPP4, LGALS3, PDLIM7, ANXA11, SHISA2, LRRN2, SLC16A4, GALNT10, LEF1, CYP1B1, TMF1, RRAS, JUN, COG6, TMEM45A, ST8SIA4, ITGA10, CFL2, CYTH3, KCTD20, SEC24D, TMEM263, SMAP2, MGLL, ASXL1, PCYOX1, ZNF436, THBS3, POFUT2, H6PD, TMEM97, DUSP6, LIMK2, TWSG1, ITGAV, ROR2, SUN2, SERTAD2, PLPPR2, HSD17B11, TNFRSF1A, EHD2, PPFIBP1, FAM20A, HEY1, GRK5, LHX2, ARL3, PRMT2, HOPX, FOXD1, ADAMTSL1, BAG3, MBNL2, RUSF1, B3GNT6, LRRN3, FBLN2, TCF25, NTM, VWA1, SORBS2, NFKBIA, PRDM16, SPOP, NBPF14, APOBEC3F, B3GLCT, LGALS3BP, CTSK, FBN1, BNC2, MYO1B, FNDC5, PXDN, BMP1, CD82, TCTN1, LPAR6, TSPAN9, BBS2, NIBAN2, HLA-E, LMF1, DAAM2, CSGALNACT2, CBR3, MSX1, TGOLN2, APOD, NDRG1, CRYZL1, PSMB8, CCL5, RBFOX2, TGFB2, FYTTD1, ELFN2, SLC25A24, SAMD5, ARID4B, FAM43A, FBLN1, CPA4, P4HA2, TSPAN5, ADGRF5, TIPE1, SOD2, ARMCX6, PLXNC1, PHC2, EVC, P3H4, IFIT3, RUFY3, CADM1, CTBS, LAMP2, LRIG3, PDE1A, ALDH1A3, TXNIP, BNIP3L, PLAGL1, BDNF, BACE1, KIAA1217, IRF2BP2, KCNIP1, CLK1, FLNC, OXR1, B2M, PDIA5, ATP9A, TRPS1, SNTB2, SELENBP1, CMPK1, TBX15, MSC, RARA, PRAF2, NPR3, TNFSF10, SMPD1, TMEM26, FAM89A, KDELR3, BCHE, PKNOX2, TRIM23, MAMLD1, PIGZ, LOXL3, MAP3K5, CYTL1, JAK2, LPIN1, ADAMTS9, CAMK2D, C3orf70, SGK1, HEPH, MYL5, COPZ2, MAN1A1, TGFBR3, SNX6, TOGARAM1, SPOCK1, TLE2

Column: mmc2.xlsx-Sheet1-Unnamed_4
Caption: the most over-represented cellular processes during NPC commitment from NRPC (Figures 2A and 1E; **Table S2**)  Table S2. Top 2,000 Genes Upregulated between NRPCs and NPCs
Genes (174): ABI3BP, TNFSF12, EEF1AKMT3, SMIM11, CDKN2D, IL17D, EPHB3, IL1B, SLC35F5, MEST, FLRT2, CPXM1, HBP1, GAS6, CAV2, LUM, NTNG1, B3GALT6, C5orf24, CCDC102A, TENM4, NBPF8, RSPO3, FNDC3B, SIRPA, HGF, TDO2, GNB4, IL10RB, CAST, NCOA6, CA12, TSEN34, TLN1, ARSD, FKBP14, HOXA11, DENND2A, KCTD12, SLIT2, ECM1, PSMB8, APBB3, SMYD2, MSRB3, DCN, HECA, DNAJC12, EFEMP1, DCBLD1, NOTCH2, CALD1, EPS8, ARL2BP, SPACA9, BCHE, DRAM1, MARF1, FLI1, ATOH8, TPBG, COL4A2, TTC14, SIL1, DKK3, APLP1, VCAN, TMEM100, CES2, CUL7, VAMP3, IGFBP6, RPS6KA2, IL1R1, EFHD2, GNG2, IL7R, MAP1A, ADAMTSL1, NEFM, GYPC, CTIF, AXL, CNTN4, RUSC2, ADGRG1, LZTR1, CASP1, MYOF, WIPF1, ITPRIP, SLC46A3, HOXD11, FAM8A1, VIM, SLC2A10, VASN, MAP4K5, FN1, TNIP1, USP18, LMNA, SERPINA3, TNFAIP6, RAI1, RHOC, CAV1, ELN, CHRNA1, VPS28, TRIB2, VWA1, GPX8, DDR2, NRSN2, NNT, ABTB1, SORCS2, HOXA10, PALMD, SMARCA1, CYP1B1, SMARCD3, IRAK2, TRO, CRIM1, ATXN1, CFAP119, PLOD1, LRP10, CCL5, COL4A1, MEIS3, PMM1, JUNB, PSD3, PLAUR, CTBS, VPS16, RGS11, DTWD1, ADARB1, S100A11, DNASE1L1, TP53INP1, C1orf54, POGLUT3, PHF2, DCAF6, LONP2, TBX3, MEX3B, KLHL8, ISLR, RCN1, PMP22, TMEM204, NRP1, CXCL2, SRR, SMIM3, FGL1, HNMT, APPBP2, SMAD7, TCF4, LEPR, RBMS2, SUMF1, FABP4, SUSD1, FAM120A, RERG, PTPRE

Column: mmc2.xlsx-Sheet1-Unnamed_5
Caption: the most over-represented cellular processes during NPC commitment from NRPC (Figures 2A and 1E; **Table S2**)  Table S2. Top 2,000 Genes Upregulated between NRPCs and NPCs
Genes (183): CAPNS1, NCAM2, KDELR3, GLT8D2, FNDC3B, CD47, TIMP2, GPC6, ARHGEF17, NFKB1, PLAAT4, POFUT2, FBN2, MMP14, MN1, PI3, VGLL3, GLT8D1, CRISPLD2, LAMB1, STAT2, ACOX3, ACP2, DKK3, CASP7, NCOA7, AP5S1, IL32, TSPAN18, TNS3, LY96, GLCE, GZMA, BCL3, MMP11, CCL20, TFPI2, TAPT1, C1QTNF6, PECAM1, ZFHX3, A4GALT, CAVIN1, EGFR, P4HA2, ADGRL4, BBOX1, FMNL3, CPQ, ANKRD1, NBPF10, KATNAL1, SIRT2, CD99, FZD1, TMEM204, AZI2, NBPF20, SYTL4, PTGS1, UBASH3B, OSR1, HOXD1, LEF1, C7, CD164, HOXB7, ICAM1, KLHL27, DZIP1, UBE2J1, FBXL3, TAGLN, SLC16A4, NDUFAF3, MAP7D1, FBLN1, TNIP3, FZD8, UBD, MAN2B2, NEK6, C1QTNF1, MYDGF, TMEM14A, SFRP2, CHST3, PLAC9, AXL, CD99L2, RGS4, ALPK2, BACE2, SCARF2, WBP1L, CREB5, TSPO, CCN4, FRMD6, ADAMTS1, LOXL1, RAI14, SLC35E1, BTN2A1, CMTM3, MKX, COMMD3, EHBP1L1, NFIC, RNF144A, PALLD, THBS1, GPSM1, ARB2A, SERPING1, TCEA3, INKA1, CHST14, AMOT, PODN, PTGS2, RBM43, EVA1A, NAV1, CILP, PTX3, APOLD1, ANXA2R, PIK3IP1, HOXB8, CTSO, MVP, SYTL2, TMEFF2, SUGCT, ERLEC1, JOSD1, BHLHE22, MBNL1, CRELD1, KLHL5, APCDD1, RECK, NANOS3, SLFN11, APCDD1L, TRADD, NIBAN2, PLOD2, RNASE4, DCAF6, PRSS35, PEAR1, ADAMTS6, HOXA10, MAN1B1, FSTL5, RRBP1, RRAGB, SIX1, NCALD, FAM114A1, DNAJC12, CTSA, AHI1, LAMC1, LAMB2, RCAN1, GGT5, DHRS1, TGFBR2, SCNN1D, ALOX5AP, NTM, PRKAR1A, COL8A1, ARHGAP24, GLTP, WIPI1, SEMA4F, AFAP1, SLC22A3, FAM20C

Column: mmc2.xlsx-Sheet1-Unnamed_6
Caption: the most over-represented cellular processes during NPC commitment from NRPC (Figures 2A and 1E; **Table S2**)  Table S2. Top 2,000 Genes Upregulated between NRPCs and NPCs
Genes (175): TANK, AK1, WLS, GBP1, GLIS3, RARB, AGT, KCNIP4, SLC40A1, VCAM1, SH3BGRL, BNIP3L, CXCL12, PLXNA3, SPATA20, ACVRL1, CASP1, IER5L, MEOX1, LIPG, PEG10, DPYD, CHPF2, MYOM1, RASGRP3, MTUS1, GJB2, COL10A1, CAV1, CHD9, TAGLN, SGK1, CFB, CDC42EP1, PLEKHA2, VMP1, ANTXR2, GPER1, SIRPA, EFEMP1, FBLN7, TBC1D9, PLAUR, MLLT11, GOLM2, RAI1, FBXL2, ITGA5, PON2, MINAR1, PRDM8, TNMD, TWIST1, EBF2, RHBDF1, DAB2, KIFAP3, IFIT1, AEBP1, MBNL1, FYCO1, SLC20A1, USP3, CHRNA1, GLIPR2, RARRES2, CNRIP1, MAP3K20, RHOQ, NOX4, CCPG1, HIC1, STOML1, SEC23A, TMEM154, AAK1, ITPRIP, ERAP2, NCAM1, EDEM3, SETBP1, PHLDA1, PARVA, SERPINB2, LAMB1, SERPINE2, RFTN1, FNDC1, P4HA2, SVIL, IGF2, ZDHHC1, AHNAK, SEMA3A, PHLDB2, IFIH1, SAMD11, PTGES, SGIP1, GINM1, DVL3, SOBP, RAB32, CKAP4, BMPR2, FHIP2A, TRO, ZNF467, MN1, TMEM214, IL11RA, HOXB7, MCEE, FKBP10, PDE7B, MOB3C, GAS6, WSB1, PCOLCE, IL10RB, NBL1, KCNE4, BCAP29, TCEAL1, SYTL2, C5orf15, OSMR, FRMD6, SPARCL1, SOSTDC1, ZNF226, HNMT, FAM89A, OLFML2B, MILR1, CTDSP1, EXT1, FOXP1, PRG4, SLC30A7, MEIS3, GNG11, ZCCHC24, POLD4, SMOC2, FN1, CAST, ASIC1, LPIN2, HOXC9, FHIP2B, IGDCC4, C1S, COXFA4L3, TPM4, EPSTI1, CTSL, FAS, TGFBR2, NNT, DAP, CPQ, HOXD8, ADAMTSL1, VPS9D1, ADGRG1, TFAP2A, MOXD1, TBX2, ARL6IP5, EBF1, MFAP5, EVA1A, KDELR3, SLC16A3

Column: mmc2.xlsx-Sheet1-Unnamed_7
Caption: the most over-represented cellular processes during NPC commitment from NRPC (Figures 2A and 1E; **Table S2**)  Table S2. Top 2,000 Genes Upregulated between NRPCs and NPCs
Genes (182): GSTM2, IKBIP, MOXD1, RUNX2, ANGPT1, BCL6, FRMD4A, FGF7, CST3, TIMP2, RNASE4, CEP112, CA12, PDGFRL, FMOD, PLSCR4, CFH, SYDE1, F2R, GREM1, BHLHE41, HHAT, GSDMB, SSPN, ARHGAP24, PLCL1, FHL1, PTPRE, MYH9, PDLIM7, RAB13, FMO1, PKIG, TMEM176A, SULF2, CSNK1D, OPTN, DNAJC12, GLT8D1, PCDH7, HSD17B11, CNKSR3, ADORA2B, MMP1, SOD2, GSTK1, FILIP1L, THRA, MTUS1, PDGFC, MACROH2A1, SYNC, NRP1, CDH2, ITPRIPL2, SRPK2, RHOJ, CDC42EP5, EMP3, DOCK10, TGFB1I1, BCAP29, PTGER4, GAS6, IL13RA1, TIMP1, TSHZ1, COL6A1, AP1M1, SERPINB7, CD68, SUSD6, PLIN3, INS-IGF2, RCAN1, TNFAIP1, KAT2B, ALDH1A2, TMX4, NET1, GALC, UNC5B, MVP, YAF2, NEFL, MEOX2, KAZALD1, PARP9, TGM2, CCDC92, EMCN, IER3, CTSB, GPER1, WSB1, TTC3, SLC12A5, DBNL, RFTN2, CD44, CDKN1A, PRSS23, GEM, HOXA2, HOXB2, CSPG4, STING1, STX12, TSHZ2, LSAMP, ABL1, TBC1D8B, WLS, ATOSB, PRRX1, RHOU, EFEMP2, COLEC12, TMEM117, EBF3, PDGFD, IRX3, TSKU, EPDR1, ACTG2, MMP10, KRT81, ZBTB4, MBNL2, PMEPA1, PRND, TEK, TFPI, SRPX, RGL1, KLF2, PMP22, MEOX1, MSRB3, FKBP7, KIRREL1, ZMYND11, BTN3A1, STARD8, HOXC4, C1QTNF5, SVEP1, PDE4D, ARHGDIB, NFIB, HNMT, TRO, EML3, TSHZ3, STEAP1, ZNF25, CDK6, LIFR, SPRED2, HS2ST1, DENND2B, EGR2, COL6A2, FBLN5, IL33, TSPO, COL16A1, CERCAM, LXN, CIMAP1B, UGGT2, CRIP2, PNPLA7, INPP1, GASK1B, SPARC, PRKAA1, HOXA4, ZNF436, EVA1A, EPM2AIP1, FHIP2B

Column: mmc2.xlsx-Sheet1-Unnamed_8
Caption: the most over-represented cellular processes during NPC commitment from NRPC (Figures 2A and 1E; **Table S2**)  Table S2. Top 2,000 Genes Upregulated between NRPCs and NPCs
Genes (175): NDN, GASK1B, LIMS1, EPAS1, CAV2, CMTM3, HOXA9, MMP2, SIRT2, ARMCX3, ISLR, LGALS1, KCNJ6, CPAMD8, HLX, HSPB6, TSEN34, PCED1A, CTSB, ITGA11, CCDC3, COL1A1, PLAT, FAM110B, GDF15, TPM4, MICA, RALGDS, OLFML1, BTN3A3, IFI44L, OGN, MN1, NR3C1, SLC9A9, RARB, GNB4, SLFN11, PLD3, LPAR1, IFI44, EPHA3, TFPI, PRR16, SHOX, ST3GAL1, KCNK2, FAM89A, MSX2, VEGFB, FIBIN, TRADD, RHOJ, MDFIC, VEGFC, RARRES1, TMEM50B, EDNRA, GLIPR1, PTGFR, TGFB3, HOXD10, CD248, ATP8B4, RGCC, RNF150, PTPRM, TIMP3, ENDOD1, DYNLT3, MRC2, COL1A2, FBLN5, COL15A1, COL22A1, RNF213, GSN, SKAP2, ECM2, TRAK2, MSRB3, HSD11B1, CASP4, GEM, FILIP1L, GAS1, WLS, CX3CL1, C1R, ADCY4, PLOD2, PARP3, SULF2, MFSD1, WNT5A, SERTAD4, HOXB5, IFIT3, APOBEC3F, HTRA1, SPACA6, AHNAK, TRIM38, HSPA5, A2M, PRG4, PCDH7, CTSL, PKIG, C1S, MMP9, KLHL22, FSTL1, KANK4, BHLHE40, COL11A1, CCDC8, GBP1, NR2F1, RUNX1, CAPN2, TEK, FNDC1, RAB27A, TM4SF1, LAMP2, ACOX2, CUEDC1, MYOF, SGSH, FMO3, NUPR1, TOM1, SAMD14, CXCL1, BOC, FZD2, ENG, SERPINF1, TRIM47, DLX1, TBC1D2B, HOXC8, SNAI2, SEC31A, MMP23B, GNG12, LIMCH1, CCDC80, RAC1, RNF103, TMEM119, F2RL2, UBA7, CHI3L1, CD47, PTGS2, TRIM22, ARB2A, DKK1, IGF2, RHOBTB3, FOXK1, ARHGAP28, L3HYPDH, DACT3, ITGB1, COL6A2, SULT1C4, CXCL6, ADGRA2, SERPINE1, ARHGEF3, IFI16, PDGFRB

Column: mmc2.xlsx-Sheet1-Unnamed_9
Caption: the most over-represented cellular processes during NPC commitment from NRPC (Figures 2A and 1E; **Table S2**)  Table S2. Top 2,000 Genes Upregulated between NRPCs and NPCs
Genes (168): KLHL5, ANXA1, MMP13, IDS, CD82, EMP1, PRICKLE1, FOXC1, POSTN, C1R, TICAM2, LTBP2, LOX, C1RL, ADAM19, TMEM109, IGFBP5, C1orf53, IFI6, COL5A2, LIMS1, ITGA4, BTN3A2, THBS2, NFIX, DCN, CD302, NNMT, SOCS3, ARID5B, PRRX1, DCHS1, CEBPD, TPR, STN1, PDGFRA, HOXA10, HAS2, IKBIP, MAP7D1, DCAF6, NT5E, POLR3GL, SRPX2, MFAP4, BGN, NEK7, FILIP1L, PTGIR, PPP3CC, ABHD14A, MGP, WDR13, SVIL, CXCL8, GAS2, VCAM1, RAB11FIP5, COL6A3, OGN, OAF, NKX3-2, P3H1, COL3A1, PHLDA3, GADD45B, PAPPA, LUM, HCFC2, PALM, NR2F2, SKAP2, ARHGAP24, MXRA5, MMP23B, NAA38, CNRIP1, ZFP36L1, TENT5A, GREM1, IFIT2, HSD11B1, EYA1, FAP, GBP2, CXCL10, CYBRD1, SAMD9, LAMP2, OSR2, B4GALT1, PTGFRN, GSTM1, SLC1A3, MAGED2, CCL2, SNAI2, RIN2, IL6, ANXA2, TRIL, CYGB, TCIM, EMILIN1, ACTA2, COL8A1, ARMCX3, SCG2, ZNF503, PTGDS, ZNF362, SRGN, PI15, PARP9, BTBD6, RXRB, ARSJ, SIDT2, MAB21L2, CLN5, CEMIP, IRF9, LAMA4, FTH1, ANGPTL2, ZMAT3, COL12A1, NRIP1, ZNF428, CBX6, IGFBP7, IFNAR1, CFH, PEX11B, SCX, ZKSCAN1, COL5A1, NIN, GAS1, DLX1, CFI, PCYOX1, CD44, HLX, TNC, HOXB3, LOXL4, TPM2, SFRP4, GPR68, CNPY4, NET1, ITGB1, LRRC17, HOXA5, TGFBI, C1QTNF3, FBXO32, SULF1, TNFRSF1B, HOXC6, ZEB1, PIEZO2, CDH11, ECM1, MEIS2, SCRG1, SFRP1
